Paper: PMC8206643
Source: Rummagene, which extracts columns of genes from supplementary tables. Genes are given as human symbols even where the study used another organism, and not in the table's order.

Column: Table_6.xlsx-Sheet1-Unnamed_3
Caption: KEGG analysis revealed pathways associated with these DEGs (Figure 2B and **Supplementary Table 6**)  KEGG enrichment of DEGs  Click here for additional data file
Genes (168): KBTBD2 IDH2 RAI14 CDH11 MYL11 ELK4 RBM15B TBX1 CARNS1 ZDHHC19 UBE2N THBS1 TECRL LDHB ADIPOQ PHGDH PGK1 ENO3 SFRP5 PDLIM7 EGR1 PPIA SLC7A8 DGAT2 CLIP4 COL5A2 MYBPH COL12A1 TSPAN3 CS TNNT3 CWC25 SLC22A3 RRS1 FXYD6 ZNF445 TNNI1 ACKR3 ZFP62 TNNI2 PDE8B KCNJ11 GADL1 PLIN5 COL22A1 CHCHD2 SORBS2 B3GALT1 MYH15 MORF4L2 DACT1 S100A4 COQ8A ZFP91 CRABP2 C1S GPT2 PRKAG3 ALDH5A1 NUDT9 THBS3 VCAN MAP1A BOLA2B AEBP1 MYL10 SOCS3 THOP1 CLTB NNT COL3A1 SLC16A1 FBLN1 TADA2B ABI3BP FEM1A HOXD9 COL1A2 NDN KLHL13 AIMP2 PSPH COMP ZIC1 RCAN2 AGPAT2 MXRA5 COL6A3 NDUFA8 TMEM120A IGDCC4 ODC1 THBS4 BDH1 NPNT FMOD S100A2 ACSL1 PFKM TPI1 DNAJC5 CFAP52 MYLK4 TNC FBN1 MOB1A SERPING1 TPM1 EIF4EBP2 ATP2A2 COL6A1 EYA1 TNNC2 PGAM2 COL5A1 DNAJB12 NOCT COL1A1 SERPINE1 TNNC1 NCF4 RAB6A GOT2 ECM2 CALML6 CD99 MDM4 ACADS PEX11A HSDL2 SERPINF1 PKM NME4 FN1 BGN ZNF691 EFEMP1 PTPN14 LITAF PGM1 PEX13 PRRX1 ABAT DECR2 MYL3 SLC37A4 CPXM2 MARCKS CD36 TNXB CLDN5 MFAP5 SFRP4 AHCY PCOLCE ACADVL GPC3 GAPDH SLC40A1 ZFP36L1 DCN IGFN1 HOXD3 COL6A2 PCBP1 GPATCH8 ME2 KERA

Column: Table_9.xlsx-Sheet1-Table_s9_The_primer_information_of_mRNA
Caption: Ex Taq (TaKaRa, Tokyo, Japan). The mRNA primers were synthesized by Shanghai Shenggong, China (**Supplementary Table 9**)  The primer information of mRNA  Click here for additional data file
Genes (6): ACADS TECRL DGAT2 CD36 ACADVL ACSL1

Column: Table_5.xlsx-Sheet1-Unnamed_9
Caption: There were 245 DEGs in WBM compared with WLM(Figure 2A and **Supplementary Table 5**)  Differentially regulated mRNAs  Click here for additional data file
Genes (204): ABI3BP COL12A1 B3GALT1 ELK4 COMP COL3A1 MARCKS UFM1 MYL11 MYLK4 TEX261 BGN TNNI1 FBXO42 PKM PREPL ZFP36L1 MDM4 GOT2 PGM1 MYBPH CRABP2 ECM2 COL1A1 CPXM2 NPNT COQ8A SLC16A1 SERPINF1 THBS4 FEM1A PFKM FMOD VCAN CS NOCT MEDAG ALDH5A1 NPTX1 MYH15 ENO3 TNMD PRKAG3 MYL3 SLC22A3 IGDCC4 PPIA IDH2 KERA FBLN1 COL22A1 MCUR1 CFAP52 LDHB SERPINE1 NDN DACT1 ME2 TNNI2 AMER1 DCN ZNF445 NNT SLC7A8 SORBS2 PHGDH PSPH LGALS3 PCBP1 HOXD3 TPI1 THOP1 TRARG1 TADA2B ZFP62 RANBP6 PCOLCE PLIN5 S100A2 CLIC1 GPT2 TNXB MLLT11 DNAJC5 THBS3 CLIP4 TMED7 ZNF691 KBTBD2 AEBP1 CDV3 ANXA2 TMEM120A AIMP2 SLC40A1 TERF2IP PEX13 ADIPOQ LITAF PVALB PRRX1 C1S KLHL13 TBX1 CHCHD2 PDLIM7 GAPDH SFRP5 RAB6A FXYD6 SLC37A4 AHCY COL6A2 HOXD9 DGAT2 PADI2 CALML6 EIF4EBP2 MOB1A FN1 PPP1R11 MXRA5 HSDL2 ACKR3 RBM15B FAM78A NDUFA8 PPTC7 NRBF2 LMOD1 COL5A1 PGK1 MYL10 NCF4 EGR1 HEXIM1 KCNAB1 THBS1 ANXA1 SPARC TNNC1 RCAN2 ZIC1 UBE2N CLTB GPC3 GADL1 FBN1 S100A4 MEX3C ACADS TIPARP DCAF7 PTPN14 OTOR PDE8B PHLDA3 MSL2 TNNC2 EFEMP1 CCDC3 GPATCH11 TPPP3 SFRP4 MRPL57 IGFN1 MORF4L2 DECR2 SERPING1 EYA1 BDH1 MFAP5 TNC TECRL NME4 BOLA2B SCMH1 COL6A1 CDH11 SMIM19 COL5A2 ABAT ACSL1 GYG1 MAP1A COL1A2 SOCS3 DNAJB12 CD99 ODC1 ACADVL CD36 YIPF4 RAI14 ATP2A2 AGPAT2 PGAM2 NUDT9 TSPAN3 COL6A3 TNNT3 KCNJ11 TPM1 CLDN5
